Gene lists read by software from the paper's tables and supplementary files (Rummagene). Names were converted to human gene symbols, whatever the organism studied; row order is not kept.

Genes (13): NAV3 GNG10 CHIT1 KCNJ15 KRT72 CD177 P2RY14 IDO1 VNN1 BCL2A1 KRT73 H2BC4 CFH
Column: atm-08-06-349.nxml--Gene_id
Caption: 20 DE lncRNAs/mRNAs between NPSLE and Non-NPSLE groups are listed in Table 1 and **Table 2**  Top 20 DE mRNAs between NPSLE and Non-NPSLE patientsCFHP2RY14XXbac-BPG32J3.20CTD-2373H9.3NAV3VNN1IDO1CHIT1BCL2A1KCNJ15KRT72HIST1H2BCKRT73CD177LINC01597IGLC1SDHAP2NAMPTP1GNG10RPL32P29

Genes (12): BCL2A1 P2RY14 IDO1 CHIT1 VNN1 CFH CD177 KCNJ15 GNG10 KRT73 NAV3 KRT72
Column: atm-08-06-349.nxml--Gene_name

Paper: PMC7186624
